Paper: PMC9882230
Source: Rummagene, which extracts columns of genes from supplementary tables. Genes are given as human symbols even where the study used another organism, and not in the table's order.

Column: media-3.xlsx-Supplemental_Table_2-Supplemental_Table_2_Ligand_Recepter_Pairs_Comparing_Tumor_to_Healthy_Single_Cell_Sequencing
Caption: reflecting the demographic makeup of the State of Michigan (Fig. 1B, clinical table in **Supplementary Table 1**)
Genes (535): A2M ACE ADAM10 ADAM12 ADAM15 ADAM17 ADAM23 ADAM28 ADAM9 ADCYAP1 ADM ADM2 AFDN AGRN AGRP AGT AHSG AMH ANGPT1 ANGPT2 ANGPT4 ANGPTL1 ANOS1 ANXA1 APLN APOB APOD APOE APP AREG ARF1 ARTN ASIP AZGP1 B2M BDNF BGN BMP2 BMP3 BMP4 BMP5 BMP6 BMP7 BST1 BTC BTLA C1QA C1QB C1QTNF1 C3 C4A C4B C4BPA C5 CALCA CALCB CALR CAMP CCK CCL1 CCL11 CCL13 CCL14 CCL15 CCL16 CCL17 CCL18 CCL19 CCL2 CCL20 CCL21 CCL22 CCL23 CCL25 CCL26 CCL28 CCL3 CCL3L1 CCL4 CCL5 CCL7 CCL8 CCN1 CCN2 CCN3 CD14 CD24 CD34 CD40LG CD55 CD5L CD70 CDH1 CEL CFH CGA CGN CHAD CLCF1 CNTF CNTN2 CNTN4 COL11A1 COL14A1 COL18A1 COL1A1 COL1A2 COL3A1 COL4A1 COL4A2 COL4A3 COL4A4 COL4A5 COL4A6 COL5A1 COL5A2 COL5A3 COL8A1 COL9A1 COL9A2 COL9A3 COLQ CORT CP CPAMD8 CRIPTO CRP CSF1 CSF2 CSF3 CTF1 CTHRC1 CX3CL1 CXCL1 CXCL10 CXCL11 CXCL12 CXCL13 CXCL16 CXCL2 CXCL3 CXCL5 CXCL6 CXCL8 CXCL9 DCN DEFB1 DEFB4A DHH DKK1 DKK2 DLK1 DLK2 DLL1 DLL4 EBI3 EDA EDIL3 EDN1 EDN2 EDN3 EFEMP1 EFEMP2 EFNA1 EFNA2 EFNA3 EFNA4 EFNA5 EFNB1 EFNB2 EFNB3 EGF EPGN EPO EREG F10 F11 F12 F13A1 F7 F8 FASLG FAT4 FBLN1 FBLN2 FBN1 FCN2 FGA FGB FGF1 FGF10 FGF13 FGF17 FGF18 FGF19 FGF2 FGF20 FGF22 FGF23 FGF5 FGF7 FGF8 FGF9 FGG FGL1 FLT3LG FN1 GAL GAS6 GAST GCG GDF11 GDF6 GDF7 GDF9 GDNF GH1 GHRH GHRL GNAI2 GNAS GNB3 GPC3 GPHA2 GPI GRP GSTP1 GUCA2A GUCA2B GZMB HAS2 HBEGF HCRT HEBP1 HGF HLA-A HLA-B HLA-C HLA-E HLA-G HMGB1 HP HRAS HSP90AA1 HSPG2 IAPP ICAM1 ICAM2 ICAM3 ICAM4 ICAM5 IFNG IFNL1 IGF1 IGF2 IGFBP4 IGFL1 IGFL2 IGFL3 IHH IL10 IL11 IL12A IL13 IL15 IL16 IL17A IL17B IL17F IL18 IL19 IL1A IL1B IL1RN IL2 IL21 IL23A IL24 IL27 IL34 IL4 IL5 IL6 IL7 INHA INHBA INHBB INS ITGB3BP ITIH2 JAG1 JAG2 KISS1 KITLG L1CAM LAMA1 LAMA2 LAMA3 LAMA5 LAMB1 LAMB2 LAMC2 LCN1 LEFTY2 LEP LGALS3BP LIF LIN7C LIPC LIPH LPL LRP1B LRPAP1 LTA LTB LTBP1 LTBP3 LTF LY86 MADCAM1 MATN1 MDK MEPE MFAP2 MFAP5 MFGE8 MFNG MIA MMP1 MMP12 MMP13 MMP2 MMP7 MMP9 MST1 MSTN MUC2 MYOC NAMPT NCAM1 NDP NGF NID1 NID2 NLGN1 NLGN2 NLGN3 NMB NMU NODAL NPFF NPNT NPPA NPPB NPPC NPY NRG1 NRG2 NRG3 NRG4 NRTN NTF3 NTF4 NTN1 NTN4 NTNG1 NTNG2 NTS NXPH3 OLFM2 OMG ORM1 OSM OXT PCSK9 PDAP1 PDGFA PDGFB PDGFC PDGFD PENK PF4 PGF PIGF PIP PLA2G10 PLAT PLAU PLTP PNOC PODXL PODXL2 POMC PON2 PPBP PPY PRL PRND PROC PROK1 PROK2 PROS1 PRSS23 PSAP PSEN1 PSPN PTDSS1 PTGS2 PTH PTH2 PTHLH PTMA PTN QRFP RAET1E RARRES2 RBP4 RELN REN RGMA RGMB RIMS1 RIMS2 RLN2 RLN3 RNASE2 RPH3A RPS19 RSPO1 RSPO2 RSPO3 RSPO4 RTN4 S100A8 S100A9 SAA1 SCGB1A1 SCGB3A1 SCGB3A2 SCT SELPLG SEMA3A SEMA3B SEMA3C SEMA3D SEMA3E SEMA3F SEMA3G SEMA4A SEMA4B SEMA4C SEMA4D SEMA4F SEMA4G SEMA5A SEMA6A SEMA6D SEMA7A SERPINA1 SERPINA7 SERPINE1 SERPINE2 SERPING1 SFRP1 SFTPA2 SHANK1 SHBG SHH SLIT1 SLIT2 SLIT3 SORBS1 SOST SPINK1 SPINT1 SPP1 SST SYTL3 TAC1 TAC3 TAC4 TCTN1 TF TFPI TG TGFA TGFB1 TGFB2 TGFB3 TGM2 THBS1 THBS2 TIMP1 TIMP2 TIMP3 TNC TNF TNFSF10 TNFSF11 TNFSF12 TNFSF13 TNFSF13B TNFSF14 TNFSF15 TNFSF18 TNFSF4 TNFSF8 TNFSF9 TSLP UCN UCN2 ULBP2 VASP VCAM1 VCAN VEGFA VEGFB VEGFC VEGFD VIM VIP VTN VWF WNT1 WNT11 WNT2 WNT3 WNT3A WNT4 WNT5A WNT7A WNT7B XCL1 ZG16B ZP3

Column: media-3.xlsx-Supplemental_Table_2-Unnamed_1
Caption: reflecting the demographic makeup of the State of Michigan (Fig. 1B, clinical table in **Supplementary Table 1**)
Genes (505): ABCA1 ACKR1 ACKR2 ACKR3 ACKR4 ACKR5 ACVR1 ACVR1B ACVR1C ACVR2A ACVR2B ACVRL1 ADCY1 ADCYAP1R1 ADGRB2 ADGRE5 ADGRG1 ADGRL1 ADGRL2 ADORA1 ADORA2B ADRA2A ADRA2B ADRB2 ADRB3 AGR2 AGTR1 AGTR2 AMFR AMHR2 APCDD1 APLNR APLP2 AQP1 ASGR1 ASGR2 ATP1A3 ATP6AP2 ATRN AVPR1A AVPR2 AXL BAMBI BCAM BDKRB2 BEX3 BMPR1A BMPR1B BMPR2 BOC C3AR1 C5AR1 C5AR2 CACNA1C CALCR CALCRL CANX CATSPER1 CAV1 CCKBR CCR1 CCR10 CCR2 CCR3 CCR4 CCR5 CCR6 CCR7 CCR8 CCR9 CCRL2 CD151 CD177 CD180 CD19 CD1A CD1B CD27 CD28 CD36 CD4 CD40 CD44 CD46 CD47 CD5 CD53 CD63 CD72 CD74 CD79A CD81 CD82 CD9 CD93 CDH5 CDH7 CDON CELSR1 CFTR CHRM3 CLDN4 CLEC4M CMKLR1 CNR1 CNTFR CNTN1 CNTNAP1 CNTNAP2 COL13A1 CR1 CRHR1 CRHR2 CRLF1 CSF1R CSF2RA CSF2RB CSF3R CSPG4 CX3CR1 CXCR1 CXCR2 CXCR3 CXCR4 CXCR5 CXCR6 DCBLD2 DCC DCHS1 DDR1 DDR2 DRD2 DYSF EDA2R EDAR EDNRA EDNRB EGFR ENG EPHA1 EPHA2 EPHA3 EPHA4 EPHA5 EPHA6 EPHA7 EPHA8 EPHB1 EPHB2 EPHB3 EPHB4 EPHB6 EPOR ERBB2 ERBB3 ERBB4 ERG28 F11R F2R F3 FAP FAS FCER1A FGFR1 FGFR2 FGFR3 FGFR4 FGFRL1 FLT1 FLT3 FLT4 FPR1 FPR2 FPR3 FXYD6 FZD1 FZD10 FZD2 FZD3 FZD4 FZD5 FZD6 FZD7 FZD8 FZD9 GALR1 GALR2 GALR3 GFRA1 GFRA2 GFRA3 GHR GLP1R GLP2R GP1BA GPC1 GPC4 GPC5 GPIHBP1 GPR37 GPR37L1 GPR39 GPR75 GRIN2C GRIN2D GRPR GUCY2C HCRTR2 HFE HHIP HLA-F HMMR HTR2A HTR6 IFNGR1 IFNGR2 IFNLR1 IGF1R IGF2R IGFLR1 IL10RA IL10RB IL11RA IL12RB1 IL12RB2 IL13RA1 IL13RA2 IL15RA IL17RA IL17RB IL17RC IL18R1 IL18RAP IL1R1 IL1R2 IL1RAP IL1RAPL1 IL20RA IL20RB IL21R IL22RA1 IL23R IL27RA IL2RA IL2RB IL2RG IL36R IL3RA IL4R IL6R IL6ST IL7R INSR ITGA1 ITGA11 ITGA2 ITGA2B ITGA3 ITGA4 ITGA5 ITGA6 ITGA7 ITGA8 ITGA9 ITGAD ITGAE ITGAL ITGAM ITGAV ITGAX ITGB1 ITGB2 ITGB3 ITGB4 ITGB5 ITGB6 ITGB7 ITGB8 JMJD6 KCNA3 KCND1 KCND2 KCNJ15 KCNJ4 KDR KEL KIR2DL1 KIR2DL3 KIR2DL4 KIR3DL1 KIR3DL2 KISS1R KIT KLB KLRC1 KLRC2 KLRD1 KLRK1 KREMEN1 KREMEN2 LDLR LEPR LGR4 LGR5 LGR6 LIFR LILRB1 LILRB2 LINGO1 LMBR1L LPAR1 LPAR2 LPAR3 LPAR4 LRP1 LRP11 LRP4 LRP5 LRP6 LRP8 LRRC4 LRRC4C LSR LTBR MAG MARCO MAS1 MC1R MC4R MC5R MCAM MERTK MET MMP24 MST1R MUSK NCSTN NECTIN1 NECTIN2 NECTIN3 NECTIN4 NEO1 NGFR NMUR1 NMUR2 NOTCH1 NOTCH2 NOTCH3 NOTCH4 NPFFR1 NPR1 NPR2 NPR3 NPY1R NPY5R NRCAM NRP1 NRP2 NRXN1 NRXN2 NRXN3 NT5E NTRK1 NTRK2 NTRK3 NTSR1 OGFR OLR1 OPRL1 OPRM1 ORAI2 OSMR OXTR P2RY12 P2RY14 PDGFRA PDGFRB PECAM1 PHEX PLA2R1 PLAUR PLD2 PLSCR4 PLXNA1 PLXNA2 PLXNA3 PLXNA4 PLXNB1 PLXNB2 PLXNC1 PLXND1 PRLR PROCR PROKR1 PTCH1 PTCH2 PTGDR PTGDR2 PTGIR PTH1R PTH2R PTPRB PTPRF PTPRG PTPRM PTPRS PTPRU PTPRZ1 PVR RAMP1 RAMP2 RET RHAG RHBDL2 ROBO1 ROBO2 ROBO3 ROBO4 ROR1 ROR2 RPSA RTN4R RTN4RL1 RXFP1 RYK S1PR1 SCARB1 SCARF1 SCN5A SCN8A SCTR SDC1 SDC2 SDC3 SDC4 SELE SELL SELP SLC16A2 SLC37A1 SLC40A1 SMO SORCS3 SORL1 SORT1 SSTR1 SSTR2 SSTR3 ST14 STRA6 TACR1 TACR2 TBXA2R TEK TFR2 TFRC TGFBR1 TGFBR2 TGFBR3 THBD TIE1 TLR2 TLR4 TLR5 TLR6 TLR9 TMEM222 TMEM67 TMPRSS6 TNFRSF10A TNFRSF10B TNFRSF10C TNFRSF10D TNFRSF11A TNFRSF11B TNFRSF12A TNFRSF13B TNFRSF13C TNFRSF14 TNFRSF17 TNFRSF18 TNFRSF19 TNFRSF1A TNFRSF1B TNFRSF21 TNFRSF25 TNFRSF4 TNFRSF6B TNFRSF8 TNFRSF9 TRAF2 TREM2 TSHR TSPAN1 TYRO3 TYROBP UNC5A UNC5B UNC5C VIPR1 VIPR2 VLDLR VTCN1 XCR1 ZNRF3
